Paper: PMC8628895
Source: Rummagene, which extracts columns of genes from supplementary tables. Genes are given as human symbols even where the study used another organism, and not in the table's order.

Column: tropicalmed-06-00194.nxml--MRCoNS_Dog
Caption: µg/mL; isolates from dog owners had higher MIC of oxacillin than isolates from dogs (**Table 4**)  MIC of oxacillin to MRCoNS isolated from dogs and their ownersD1D2D3D4D5D6D7D8D9D10D11D12D13
Genes (7): ACKR2, CENPX, DIO2, DIO3, MAB21L3, UBA7, USE1
